Paper: PMC9757829
Gene lists read by software from the paper's tables and supplementary files (Rummagene). Names were converted to human gene symbols, whatever the organism studied; row order is not kept.

Column: elife-80981-supp12.xlsx-common_resistance_genes-HGNC_symbol
Caption: were defined from vehicle treated tumours We identified 47 overlapping resistance genes (Figure 6a, **Supplementary file 12**)  Overlap of docetaxel resistance markers in 4T1 and D2A1-m2 cell lines.4T1 resistance genes were defined as those that were significantly enriched in resistant clone 679 but not in sensitive clone 238 (p<0.05). D2A1-m2 resistance genes were defined as those that were significantly enriched in combined resistant clones 1240, 751 and 1197 but not in sensitive clones 118, 2874 or 1072 (p<0.05). Overlap of these lists revealed 47 common genes. These are listed along with their human orthologs
Genes (47): ANKH, AREG, ATG4D, ATP5F1C, CCDC88A, CDKN1A, CREG1, CRYZ, EBP, EIF3E, ENAH, ESD, FBLN2, FKBP7, FRRS1, GCHFR, GSTM1, H1-0, HMOX1, IGFBP4, IRX1, KIF21A, LDLR, MAP4K4, MGST1, MGST2, NDRG1, NDUFB11, NPC2, PCOLCE, PLEKHO1, PSMC3, RCOR1, RNF217, RPL12, RPL19, RPL27, RPL35, RPL38, RPL39, RPL8, RSBN1, SCAND1, SUSD6, TIPARP, TNFRSF9, VIM
